Paper: PMC11004065
Source: Rummagene, which extracts columns of genes from supplementary tables. Genes are given as human symbols even where the study used another organism, and not in the table's order.

Column: mmc1.docx-0-Antigen
Genes (13): B3GAT1 CCR7 CD14 CD19 CD27 CD28 CD4 CD8A FUT4 IL17A IL4 NCAM1 PTPRC
